Source: Rummagene, which extracts columns of genes from supplementary tables. Genes are given as human symbols even where the study used another organism, and not in the table's order.

Genes (15): ALDH1A1 ALDH1A2 ALDH1A3 ALDH1B1 ALDH2 ALDH3A1 ALDH3A2 ALDH3B1 ALDH3B2 ALDH4A1 ALDH5A1 ALDH6A1 ALDH7A1 ALDH8A1 ALDH9A1
Column: srep42397.nxml--Gene
Caption: decrease of −1.52 relative to PE-DMSC mRNA level. The CT values are presented in **Table 1**  CT values from primary DMSC and PE-DMSCALDH1A1ALDH1A2ALDH1A3ALDH1B1ALDH2ALDH3A1ALDH3A2ALDH3B1ALDH3B2ALDH4A1ALDH5A1ALDH6A1ALDH7A1ALDH8A1ALDH9A1

Paper: PMC5304324
